Paper: PMC9852698
Gene lists read by software from the paper's tables and supplementary files (Rummagene). Names were converted to human gene symbols, whatever the organism studied; row order is not kept.

Column: mmc6.xlsx-PERK_Mizuno-Expression_levels_in_AD_samples_TPM
Caption: Supplementary data 5
Genes (30): AARS1, ASNS, ATF3, ATF4, CARS1, CBX4, CEBPB, CEBPG, DDIT3, DDIT4, DNAJB9, DNAJC3, EIF2AK3, EIF4EBP1, GADD45A, HERPUD1, LMO4, NARS1, NFIL3, NFKB2, NUPR1, PPP1R15A, RELB, SHMT2, SLC1A4, TRIB3, WARS1, WFS1, XBP1, YARS1

Column: mmc6.xlsx-IRE1_Mizuno-Gene_symbol
Caption: Supplementary data 5
Genes (32): ATF3, DDIT3, DNAJB9, DNAJC10, DNAJC3, ERN1, FICD, GADD45A, HERPUD1, HSP90B1, HSPA13, HSPA5, LMAN1, MANF, MYC, NDRG1, NFIL3, NFKB2, NUPR1, OSTC, PAWR, PRDM1, SEC23B, SEC61A1, SLC3A2, SNAI2, SSR1, SSR3, STT3A, UFM1, VEGFA, XBP1

Column: mmc6.xlsx-ATF6_Mizuno-Gene_symbol
Caption: Supplementary data 5
Genes (74): ALG12, ARF4, ARFGAP3, ATF6, ATP2A2, CALR, CDK2AP2, CNNM2, CREB3, CRELD2, DAPP1, DDOST, DERL1, DERL3, DNAJB11, DNAJB9, DNAJC10, EDEM1, EIF2AK3, ERP29, ERP44, EXOG, FKBP14, FKBP2, FKBP7, GCC1, GMDS, GOLGA3, GOLGB1, HERPUD1, HMOX1, HSP90B1, HSPA5, HYOU1, IBTK, KDELR3, MANF, MIS12, MVD, NANS, NUCB2, PDIA3, PDIA4, PDIA6, PDXK, PER1, PIGA, PPIB, RABAC1, RABEPK, RBM10, RCN3, RPN1, RRBP1, SDF2L1, SEC11C, SEC24D, SEC31A, SEC63, SLC26A6, SLC2A6, SLC39A14, SMARCB1, SSR3, STOX2, SURF4, SYVN1, TMEM50B, TXNDC11, UGDH, USO1, WFS1, YIF1A, ZMYND19

Column: mmc6.xlsx-PERK_Nativio-Expression_levels_in_AD_samples_TPM
Caption: Supplementary data 5
Genes (30): AARS1, ASNS, ATF3, ATF4, CARS1, CBX4, CEBPB, CEBPG, DDIT3, DDIT4, DNAJB9, DNAJC3, EIF4EBP1, ERO1B, GADD45A, HERPUD1, LMO4, NARS1, NFIL3, NFKB2, NUPR1, PPP1R15A, RELB, SHMT2, SLC1A4, TRIB3, WARS1, WFS1, XBP1, YARS1

Column: mmc6.xlsx-IRE1_Nativio-Expression_levels_in_AD_samples_TPM
Caption: Supplementary data 5
Genes (33): ATF3, DDIT3, DNAJB9, DNAJC10, DNAJC3, ERN1, FICD, GADD45A, HERPUD1, HSP90B1, HSPA13, HSPA5, LMAN1, MANF, MBNL2, MYC, NDRG1, NFIL3, NFKB2, NUPR1, OSTC, PAWR, PRDM1, SEC23B, SEC61A1, SLC3A2, SNAI2, SSR1, SSR3, STT3A, UFM1, VEGFA, XBP1

Column: mmc6.xlsx-ATF6_Nativio-Expression_levels_in_AD_samples_TPM
Caption: Supplementary data 5
Genes (75): ALG12, ARF4, ARFGAP3, ATF6, ATP2A2, CALR, CDK2AP2, CNNM2, CREB3, CRELD2, DAPP1, DDOST, DERL1, DERL3, DNAJB11, DNAJB9, DNAJC10, EDEM1, EIF2AK3, ERO1B, ERP29, ERP44, EXOG, FKBP14, FKBP2, FKBP7, GCC1, GMDS, GOLGA3, GOLGB1, GPER1, HERPUD1, HMOX1, HSP90B1, HSPA5, HYOU1, IBTK, KDELR3, MANF, MIS12, MVD, NANS, NUCB2, PDIA3, PDIA4, PDIA6, PDXK, PIGA, PPIB, RABAC1, RABEPK, RBM10, RCN3, RPN1, RRBP1, SDF2L1, SEC11C, SEC24D, SEC31A, SEC63, SLC26A6, SLC2A6, SLC39A14, SMARCB1, SSR3, STOX2, SURF4, SYVN1, TMEM50B, TXNDC11, UGDH, USO1, WFS1, YIF1A, ZMYND19

Column: mmc4.xlsx-Selected_PERK_IRE1_ATF6_ERAD-gene_symbol
Caption: Supplementary data 3
Genes (177): AARS1, ALG12, ANKZF1, ARF4, ARFGAP3, ASNS, ATF3, ATF4, ATF6, ATP2A2, ATXN3, AUP1, BAG6, BRSK2, CALR, CALR3, CANX, CARS1, CBX4, CDK2AP2, CEBPB, CEBPG, CLGN, CNNM2, CREB3, CRELD2, DAPP1, DDIT3, DDIT4, DDOST, DERL1, DERL2, DERL3, DNAJB11, DNAJB12, DNAJB9, DNAJC10, DNAJC18, DNAJC3, ECPAS, EDEM1, EDEM2, EDEM3, EIF2AK3, EIF4EBP1, ERLEC1, ERO1B, ERP29, ERP44, EXOG, FAF1, FAF2, FAM8A1, FBXO17, FBXO2, FBXO27, FBXO44, FBXO6, FICD, FKBP14, FKBP2, FKBP7, FOXRED2, GADD45A, GCC1, GET4, GMDS, GOLGA3, GOLGB1, HERPUD1, HMOX1, HSP90B1, HSPA13, HSPA5, HYOU1, IBTK, KDELR3, LMAN1, LMO4, MAN1A1, MAN1B1, MANF, MBNL2, MIS12, MVD, MYC, NANS, NARS1, NDRG1, NFIL3, NFKB2, NUCB2, NUPR1, OS9, OSTC, PAWR, PDIA3, PDIA4, PDIA6, PDXK, PER1, PIGA, PPIB, PPP1R15A, PRDM1, PRKN, RABAC1, RABEPK, RBM10, RCN3, RELB, RHBDD1, RHBDD2, RNF121, RNF175, RNF185, RNF5, RPN1, RRBP1, SDF2L1, SEC11C, SEC23B, SEC24D, SEC31A, SEC61A1, SEC61B, SEC63, SEL1L, SELENOS, SGTA, SGTB, SHMT2, SLC1A4, SLC26A6, SLC2A6, SLC39A14, SLC3A2, SMARCB1, SNAI2, SSR1, SSR3, STOX2, STT3A, STT3B, STUB1, SURF4, SYVN1, TMEM129, TMEM50B, TMEM67, TMUB1, TMUB2, TOR1A, TRIB3, TXNDC11, UBE2J1, UBE2J2, UBXN1, UBXN10, UBXN4, UBXN6, UBXN8, UFD1, UFM1, UGDH, UGGT1, UGGT2, USO1, USP25, VCP, VEGFA, WARS1, WFS1, XBP1, YARS1, YIF1A, ZMYND19
